Source: Rummagene, which extracts columns of genes from supplementary tables. Genes are given as human symbols even where the study used another organism, and not in the table's order.

Genes (7): ADGRB3 DST ADGRA2 ITIH5 COL7A1 COL15A1 COL6A5
Column: pone.0251289.s001.docx-0-Gene
Caption: using PrimerZ [65] generating amplicons of 200-600bp in length. The sequences are detailed in **S1**  Primers details used to confirm candidate variants identified in WES.(DOCX)  Click here for additional data file

Genes (10): COL6A5 FLT4 COL3A1 COL7A1 FLT1 COL5A2 VEGFB COL1A2 FLT3 FGFR1
Column: pone.0251289.s002.docx-0-Gene
Caption: [65] generating amplicons of 200-600bp in length. The sequences are detailed in S1 and **S2**  Primers details used to confirm candidate variants identified in and targeted sequencing.(DOCX)  Click here for additional data file

Genes (7): FLT1 COL6A5 COL1A2 COL5A2 VEGFB COL3A1 COL7A1
Column: pone.0251289.s005.docx-0-Gene
Caption: multiple significant collagen genes. Moreover, 25.8% of CM-1 cases presented rare variants in COL6A5 (**S5 Table**)  SNPs identified from targeted sequencing that contributed to gene burden tests.The listed variants were either a) significantly different between CM-1 cases and public controls or b) significantly different between CTD+ and CTD- CM-1 cases.(DOCX)  Click here for additional data file

Paper: PMC8112708
